Source: Rummagene, which extracts columns of genes from supplementary tables. Genes are given as human symbols even where the study used another organism, and not in the table's order.

Genes (404): A1CF, ABCB8, ABCC12, ABCC2, ABCG5, ACAA1, ACACB, ACTRT3, ADAM22, ADAMDEC1, ADAMTS16, ADGRD1, ADGRD2, AGL, AGXT2, AHNAK, AHNAK2, AHR, AKAP10, ALDH16A1, ALMS1, ALOX5, AMER2, ANKRD26, ANKRD30B, APOL1, ASAP3, ASCC2, ASZ1, ATP10A, ATP10D, BBOF1, BBS12, BBS2, BCAR1, BLTP1, BLTP3B, BLZF1, BPIFA2, BPIFB4, BPIFB6, BST1, BTN2A2, C2CD3, C4BPA, CA1, CA2, CASS4, CCDC146, CCDC185, CCDC7, CCL27, CCNH, CD180, CD36, CD68, CDH16, CDHR1, CENPF, CEP104, CEP350, CER1, CFAP210, CFAP410, CFAP44, CFAP61, CFAP70, CHAD, CHAF1A, CKAP2L, CLGN, CLPB, CNBD1, CNTLN, COL28A1, CPED1, CPLANE1, CPT1B, CSF3R, CTBP2, CTC1, CTTNBP2NL, CUL7, CWF19L1, CXCL12, CYB5R2, CYP2C9, CYP4B1, CYP4F22, CYTH4, DACT1, DBF4, DCAF11, DCHS1, DCHS2, DEF6, DENND6B, DEPDC5, DERL1, DNAAF8, DNAH2, DNAH6, DNAH8, DNAH9, DNAI1, DNAJB9, DNPEP, DOP1A, DPP3, DPT, DRC3, DTHD1, DUSP29, DYNC2H1, ECEL1, ECRG4, EIF2AK4, EIF4G1, EPRS1, ERCC5, ERCC6, ERICH5, ESAM, ESCO2, EVA1A, F2RL2, F5, FAM180A, FANCA, FANCG, FASTKD3, FAT4, FBN2, FGF20, FHAD1, FNIP1, FRAS1, FREM3, FRMD1, FURIN, G6PC1, GALNT11, GCC1, GHRH, GMNN, GPNMB, GPRC6A, GUCA1C, GUCY1A1, H1-5, HACD3, HDGFL1, HDHD5, HELZ2, HLA-DPB1, HPD, HS3ST4, HSPA1L, HTR2B, IFI35, IFI44L, IFT140, IGFLR1, IGSF21, IKBIP, IL17RB, IL18BP, IL6, INPP4B, IQGAP2, ITGA6, ITPR2, ITPRID2, JADE1, JAK3, KCNG4, KDF1, KEL, KHNYN, KIAA1755, KIF17, KIRREL2, KLK8, KRT36, KRT37, KRT77, KRTAP19-2, LAMC1, LEMD1, LEP, LPO, LRRC2, LRRIQ3, LVRN, LY6G5B, LY75, LY86, MACF1, MAP3K20, MATN4, MBD4, MDC1, MDN1, MGAT4B, MICAL1, MICAL2, MIEF1, MKI67, MMP21, MOGS, MRGPRX4, MRPS28, MSH5, MTERF4, MTHFSD, MUC16, MYBPC2, MYLK, MYO1A, MYO9A, MYOM3, N4BP2, NAF1, NAV3, NCAPD3, NELL1, NID2, NMB, NMRK2, NOC3L, NOL12, NOX3, NOX5, NR0B2, NUF2, OGG1, OR10V1, OR1A1, OR2F1, OR2J2, OR2S2, OR4L1, OR5D13, OR5D14, OR6K2, OR7G1, OR8K3, OR9G4, ORC1, OTOG, OTUD6B, OTULIN, P2RY12, P2RY2, P3H1, PADI1, PADI4, PALM2AKAP2, PALMD, PAX4, PCDHGA1, PIGS, PKD2L1, PKDREJ, PLEKHH2, PLET1, PNMA3, PNN, PODN, PPP1R12C, PPP1R15B, PPP1R3A, PRKN, PRMT9, PROCR, PRR3, PRRC2B, PSME4, PTAFR, PTPN13, PTPRB, PYCR3, QSER1, RAD21L1, RAI14, RAMP3, RANBP3, RARG, RBM20, RECK, RESP18, REST, RNASE10, RNF217, RPGRIP1, RSPH3, RSPH9, RSPO4, RTP4, SAG, SCN4A, SCN5A, SELP, SEMG2, SERPINA5, SERPINB3, SGSM1, SH2D3A, SHANK2, SI, SKIC2, SLC17A1, SLC22A14, SLC22A5, SLC24A1, SLC25A21, SLC25A41, SLC25A45, SLC28A1, SLC35B1, SLC39A10, SLC39A4, SLC41A3, SLC6A3, SLC8B1, SLC9A4, SLCO2B1, SLFN13, SMG8, SORL1, SPARC, SPATA6L, SPMAP1, SPMIP2, STARD6, STRA6, SULT2A1, TACC2, TAF1A, TAS2R1, TBCD, TBCE, TCF20, TCHHL1, TCP10L, TDRD12, TEP1, TEX15, TGM4, THADA, THSD7B, TIGD4, TINAG, TLR1, TMPO, TNC, TNFRSF17, TNIP1, TNN, TNXB, TOGARAM2, TOP2B, TOP3A, TRAPPC10, TRIM67, TRIM69, TRMT10B, TRMT9B, TRPV5, TSGA10IP, TTN, TTYH2, UBA7, UBE2U, UBQLNL, UNC13B, UNC5B, UQCRC2, UQCRFS1, USP19, USP44, UTP15, VARS1, VEZT, VSIG10, WDR17, WDR25, WDR27, WRAP53, WRAP73, WWTR1, XYLB, YIPF7, ZC2HC1B, ZC3H7A, ZFAND4, ZNF114, ZNF134, ZNF236, ZNF311, ZNF594, ZNF596, ZNF749, ZSCAN12
Column: pone.0081503.s006.xlsx-Supplemental_Table_1-Gene; pone.0081503.s006.xlsx-Supplemental_Table_9-Gene; pone.0081503.s006.xlsx-Supplemental_Table_10-Gene; pone.0081503.s006.xlsx-Supplemental_table_13-Gene; pone.0081503.s006.xlsx-Supplemental_Table_15-Gene
Caption: of the nsSNPs analyzed and exclusions is shown in Tables S1, S2, S3 in **File S1**  Table S1. Characteristics of the nsSNPs analyzed in the thrombosis study in AAs. Table S2. Characteristics of the nsSNPs analyzed in the cancer study in whites. Table S3. SNP selection and exclusion statistics. Table S4. Constituent phenotype ICD-9 grouping for the thrombosis mechanistic phenotype. Each row contains a diagnosis cluster and the ICD-9 codes mapped to that cluster. These groupings are similar to the Clinical Classification System for diagnosis codes, but some of the problem headings in the original classification system were subdivided into smaller groups of related ICD-9 codes. Table S5. ICD-9 and cancer mechanistic phenotype groupings. Each row contains a diagnosis cluster and the ICD-9 codes mapped to that cluster. These groupings are similar to the Clinical Classification System for diagnosis codes, but some of the problem headings in the original classification system were subdivided into smaller groups of related ICD-9 codes. Also shown are the mechanistic phenotypes (meta-groupings) that the diagnosis cluster was assigned to. Table S6. List of all functional ontologies associated with genes in the thrombosis data set. Table S7. List of all functional ontologies associated with genes in the cancer data set. Table S8. Type I error rates from simulations using the thrombosis data set. Type I error rates for the thrombosis phenotype are based on 1,000 randomizations of the 433 SNPs in the thrombosis data set. Type I error rates for the cancer data set are based on 500 randomizations of 833 SNPs in the cancer data set. For both reverse genetics models, the type 1 error represents the proportion of with p-values below the indicated threshold. Table S9. Association p-values between the thrombosis mechanistic phenotype and nsSNPs using a reverse genetics model (> = 2 affected subjects). Table S10. Association p-values between the thrombosis mechanistic phenotype and nsSNPs using a reverse genetics model (> = 2 affected subjects and Fisher p<0.1). Table S11. Results for ontological analyses of genes with nsSNPs associated with the thrombosis mechanistic phenotype using the reverse genetics model (> = 2 affected subjects). The upper portion of the table shows are all functional ontologies associated with 2 or more genes. The “P-value threshold” column is the association p-value cut-off that gave the strongest enrichment. The “Genes below threshold” column is number of genes with p-values below this threshold. The “Genes with ontology” column is the number of genes that are assigned the ontology. The second table (below) shows the specific genes associated with each ontology. Table S12. Results for ontological analyses of genes with nsSNPs associated with the thrombosis mechanistic phenotype using the reverse genetics model (> = 2 affected subjects and Fisher's p<0.1). The upper portion of the table shows are all functional ontologies associated with 2 o [...]

Genes (738): ABCA10, ABCA4, ABCB8, ABCC8, ABCG5, ABHD10, ABHD12, ACAP1, ACOT6, ACSM3, ACTR1B, ADAM33, ADAMTS13, ADCY6, ADGRV1, AGER, AKR1A1, AKR1B10, AKR7A2, ALAD, ALDH7A1, ALG2, ALKBH7, ALPK2, AMPD3, AMTN, ANK1, ANKDD1B, ANKRD24, ANO10, ANXA13, AOC3, AP3B1, AP5Z1, APOA5, APOH, ARHGAP10, ARHGAP42, ARHGAP44, ARHGEF10, ARHGEF10L, ARHGEF12, ARHGEF38, ARHGEF40, ARID4A, ARMC3, ARSA, ASCC2, ASPM, ASTN1, ASZ1, ATG9A, ATMIN, ATP10A, ATP10D, ATP13A2, ATP2C2, ATP8B3, AUNIP, AVPR1B, AXDND1, BCL7A, BEST3, BFSP1, BLM, BLTP1, BLTP3B, BMP2K, BOD1L1, BOLA1, BORCS5, BPI, BRCA1, BRWD1, BTN2A1, BUD13, BYSL, C12orf43, C14orf93, C16orf46, C18orf54, C1RL, C1orf105, C5, C6orf15, CABLES2, CABS1, CACNA1A, CAMLG, CAPN1, CAPN13, CAPRIN2, CASP10, CASR, CATSPER4, CCDC141, CCDC186, CCDC33, CCDC7, CCDC81, CCDC93, CCHCR1, CCIN, CCL22, CCP110, CD207, CD5, CDKL1, CEMIP2, CENPC, CEP20, CEP350, CEP83, CER1, CFAP43, CFAP46, CHAT, CHD1L, CHSY1, CIAPIN1, CIMAP3, CIMIP1, CKAP2L, CLEC1B, CLEC7A, CLTCL1, CMYA5, CNGB3, CNR2, CNTLN, CNTNAP1, COL12A1, COL18A1, COL21A1, COL22A1, COL24A1, COL28A1, COL2A1, COL4A3, COL6A3, COL6A6, COX10, COX4I2, CPNE1, CPT1A, CREB3L1, CROCC, CROT, CRTC1, CSN3, CSNK1A1L, CSNK1G1, CSTL1, CTSD, CTSS, CWC22, CWF19L1, CYLC2, CYP1A1, CYP4F2, DCBLD2, DDX28, DDX5, DDX54, DDX60L, DENND2A, DENND4C, DERL1, DGLUCY, DHDH, DHX16, DHX33, DHX34, DHX57, DIS3L, DMXL1, DNAAF4, DNAH1, DNAH3, DNAI1, DNAJC11, DOCK6, DPYD, DR1, DRC1, DRC4, DSC3, DSG2, DST, DSTYK, DTHD1, DUSP23, DUSP29, DYNC1LI1, ECE1, ECH1, EDRF1, EEF2K, EFCAB13, EFCAB6, EFHC1, EGFLAM, EGFR, EHHADH, ELMOD3, ELN, ELOA, EML4, EMP1, ENDOD1, ENPP2, EPHA1, EPHA10, EPHA3, EPHA5, ERC2, ERCC4, ERICH3, ESAM, ESCO2, ETFA, ETV3, EVC, EXO1, EXOC2, F5, FAM114A2, FAM194C, FANCA, FANCI, FAT1, FAT4, FAXDC2, FBN2, FBN3, FBXO3, FBXO39, FBXO47, FCAR, FERMT1, FFAR2, FGL2, FIRRM, FKBP2, FLNC, FMO2, FNDC7, FNIP1, FRMD1, FSAF1, FSIP2, GALNT12, GALNT16, GALT, GBGT1, GCSH, GEMIN6, GGH, GHRL, GIMAP2, GLT6D1, GNB3, GOLGA3, GPR148, GPR151, GPR83, GPRC5D, GPRC6A, GRB10, GRM6, GSDME, GSTP1, GSTZ1, GTPBP4, H3-5, HDC, HDGFL1, HDHD5, HELZ, HELZ2, HGFAC, HIVEP3, HJURP, HMCN2, HMGN1, HMMR, HOXC11, HPS1, HRH4, HSPG2, HYKK, HYOU1, IDH1, IDI2, IFI44L, IFNE, IFT54, IGSF22, IL17RB, IL23R, IMPACT, INCENP, INPP4B, INSC, INSR, IPO4, IQCC, IQGAP2, IRS1, ISM2, ITGA11, ITGA8, ITPK1, ITPKB, ITSN2, JSRP1, KANK2, KATNIP, KCNG4, KCNIP1, KCNJ10, KDF1, KDM1B, KIF17, KIF18B, KIF25, KLK11, KLK3, KLK8, KNDC1, KNL1, KNTC1, KRABD3, KRT12, KRT37, KRT38, KRT5, KRT74, KRTAP11-1, KRTAP4-1, KRTAP9-1, LAMA3, LAMA4, LAMA5, LAMC1, LAMC2, LBP, LCMT2, LEMD1, LENG1, LGI2, LNPEP, LONP1, LONRF1, LOXHD1, LRGUK, LRIT1, LRP2, LRP5, LRRIQ1, LRRK2, LRWD1, LY6G5B, LY75, LYAR, LYZ, LZTFL1, MACC1, MAMDC4, MAML2, MANSC1, MAP4, MAST2, MATN2, MBL2, MC1R, MCF2L, MCM3, MCM5, MCM8, MCMDC2, MDN1, MERTK, METAP2, METTL24, MGARP, MIA2, MICAL2, MINK1, MIS18BP1, MKI67, MKNK2, MOG, MROH9, MRPL12, MRS2, MSH5, MTCL3, MTERF4, MTHFS, MUC12, MUC16, MUC19, MUC2, MUC5B, MUC6, MUTYH, MYBPH, MYH13, MYL2, MYO18B, MYO1A, MYO1C, MYO1H, MYO3A, MYO5B, MYOF, MYOM1, NAV1, NCOA3, NCR1, NDUFA11, NEBL, NEDD4, NELL2, NEU3, NGRN, NIN, NINL, NKAPL, NLRP1, NLRP4, NMB, NMRAL1, NOC2L, NOD2, NOP56, NPAP1, NR0B2, NSRP1, NUDCD1, NUP153, NUP42, NUTM1, OBSCN, OCA2, OGDH, OGFOD3, OR10A4, OR10AD1, OR10H2, OR10H3, OR10V1, OR12D3, OR1A1, OR1J2, OR1Q1, OR4D6, OR4D9, OR4K13, OR4K14, OR51G1, OR52R1, OR5AS1, OR5I1, OR5M9, OR5T2, OR5W2, OR7G1, OR8H1, OR8I2, OR8J3, OR8K1, OR8U3, OR9G4, OSCP1, OTOGL, OTUD3, OTULINL, P2RX7, P2RY2, P3H1, PADI3, PADI4, PAK5, PALM3, PATJ, PCCA, PCDH1, PCDHB4, PCDHGB4, PDCD11, PDZD2, PDZD8, PGLYRP2, PHF1, PHF20, PIK3C2G, PINX1, PITPNM3, PIWIL1, PIWIL3, PJVK, PKD2L1, PLCG2, PLEKHG4B, PLSCR1, PLXDC2, PLXNB2, PMFBP1, PMPCB, PNN, PNPLA3, PNPLA7, PODN, PODXL, POLR3E, POM121L2, POMT1, PPARGC1B, PPL, PPP1R15B, PPP4R1, PRDM10, PRDM11, PRDM7, PRKD3, PROCR, PRR14L, PRRC2A, PRSS12, PRUNE2, PRX, PSMB5, PSORS1C1, PTGS1, PTPA, PTPRB, PYCR3, PYGO1, RAB21, RAB3GAP2, RAD1, RAD21L1, RARG, RASGRF1, RASSF9, RECK, RESF1, REV3L, RGS12, RHOBTB3, RIOK2, RITA1, ROS1, RRBP1, RSPH3, RTEL1, S100A5, SCARA3, SCN4A, SCYL3, SDCBP2, SELE, SERPINA9, SERPINB3, SETX, SFI1, SFTPD, SFXN1, SGIP1, SH2D3A, SI, SIDT1, SIGLEC6, SIPA1L2, SIRPB2, SLAMF1, SLC16A4, SLC16A7, SLC22A1, SLC22A14, SLC25A32, SLC2A6, SLC35B1, SLC37A1, SLC39A12, SLC39A6, SLC39A8, SLC44A4, SLC4A10, SLC5A1, SLC5A7, SLC6A3, SLC7A6OS, SLCO1A2, SLCO2B1, SLFN13, SLX4, SMYD2, SNAPC3, SOAT1, SOAT2, SP100, SP110, SP140, SPATA13, SPEM1, SPPL2C, SPTB, SSB, ST14, STAB1, STAB2, STARD3, STEAP1B, STKLD1, STRA6, SYCP2L, SYNE1, SYNE2, SYNM, TAAR6, TAAR8, TAB2, TAP2, TBC1D1, TBL3, TBPL2, TCF19, TCF7, TCF7L1, TCIRG1, TCOF1, TDRD5, TEKT1, TESPA1, TGFB1, TGIF1, TGM6, THBS2, THTPA, TIAM1, TICRR, TIMD4, TLE1, TLR4, TM6SF1, TMC6, TMEM221, TMEM86B, TMEM98, TMPRSS15, TMX4, TNR, TOGARAM2, TOLLIP, TOR1AIP1, TRAF3IP2, TRDN, TRIM10, TRIM31, TRIM33, TRIM41, TRIM69, TRMT2A, TRMT9B, TRPM1, TRPT1, TSC2, TSHR, TTC27, TTC6, TTF1, TTR, TULP2, TWF2, TYK2, UBD, UBR1, UCP1, UNC45B, UNC93A, UPK1A, UQCRC2, UQCRH, USB1, USP30, VAV1, VEZT, VPS13C, VWA3B, VWF, WASHC4, WDPCP, WDR18, WDR27, WDR33, WDR35, WNK1, WWC2, WWOX, WWTR1, XDH, XRCC1, XRCC2, YIF1A, YIPF7, ZBED8, ZBTB32, ZBTB38, ZBTB45, ZC3H11D, ZCCHC9, ZCWPW1, ZDHHC12, ZDHHC17, ZFC3H1, ZGRF1, ZNF134, ZNF169, ZNF229, ZNF25, ZNF292, ZNF33A, ZNF398, ZNF440, ZNF490, ZNF492, ZNF526, ZNF548, ZNF573, ZNF587B, ZNF596, ZNF597, ZNF830, ZNHIT6, ZSCAN12
Column: pone.0081503.s006.xlsx-Supplemental_Table_2-Gene

Genes (288): A1CF, ABCB8, ABCC12, ABCC2, ABCG5, ACAA1, ACACB, ADAM22, ADAMDEC1, ADAMTS16, ADGRD1, ADGRD2, AGL, AHNAK2, AHR, AKAP10, ALDH16A1, ALMS1, ALOX5, APOL1, ASAP3, ASCC2, ASZ1, ATP10A, ATP10D, BBS2, BCAR1, BLZF1, BST1, C2CD3, C4BPA, CA1, CA2, CASS4, CCL27, CCNH, CD180, CD36, CDH16, CDHR1, CENPF, CER1, CHAD, CHAF1A, CLGN, CLPB, COL28A1, CPT1B, CSF3R, CTBP2, CUL7, CXCL12, CYB5R2, CYP2C9, CYP4B1, CYP4F22, CYTH4, DACT1, DBF4, DCHS1, DCHS2, DEPDC5, DERL1, DNAH2, DNAH6, DNAH8, DNAH9, DNAI1, DNAJB9, DNPEP, DOP1A, DPP3, DPT, DUSP29, DYNC2H1, ECEL1, EIF2AK4, EIF4G1, EPRS1, ERCC5, ERCC6, ESAM, ESCO2, EVA1A, F2RL2, F5, FANCA, FANCG, FASTKD3, FAT4, FBN2, FGF20, FRAS1, FREM3, FURIN, G6PC1, GHRH, GMNN, GPNMB, GPRC6A, GUCA1C, GUCY1A1, H1-5, HACD3, HELZ2, HLA-DPB1, HPD, HS3ST4, HSPA1L, HTR2B, IFI35, IFI44L, IL17RB, IL18BP, IL6, IQGAP2, ITGA6, ITPR2, JADE1, JAK3, KCNG4, KEL, KIF17, KIRREL2, KLK8, KRT36, LAMC1, LEP, LPO, LVRN, LY6G5B, LY75, LY86, MACF1, MAP3K20, MBD4, MDC1, MDN1, MGAT4B, MICAL1, MICAL2, MKI67, MMP21, MOGS, MRGPRX4, MSH5, MTHFSD, MUC16, MYBPC2, MYLK, MYO1A, MYO9A, NAF1, NCAPD3, NELL1, NID2, NMB, NMRK2, NOC3L, NOX3, NOX5, NR0B2, NUF2, OGG1, OR10V1, OR1A1, OR2F1, OR2J2, OR2S2, OR4L1, OR5D13, OR5D14, OR6K2, OR7G1, OR8K3, OR9G4, ORC1, OTOG, P2RY12, P2RY2, P3H1, PADI1, PADI4, PALM2AKAP2, PALMD, PAX4, PCDHGA1, PIGS, PKD2L1, PKDREJ, PNN, PPP1R15B, PPP1R3A, PRKN, PROCR, PSME4, PTAFR, PTPN13, PTPRB, PYCR3, RAD21L1, RAMP3, RANBP3, RARG, RECK, REST, RNF217, RPGRIP1, RSPO4, RTP4, SAG, SCN4A, SCN5A, SELP, SEMG2, SERPINA5, SGSM1, SH2D3A, SHANK2, SI, SKIC2, SLC17A1, SLC22A14, SLC22A5, SLC24A1, SLC25A21, SLC25A41, SLC25A45, SLC28A1, SLC35B1, SLC39A10, SLC39A4, SLC41A3, SLC6A3, SLC8B1, SLC9A4, SLCO2B1, SMG8, SORL1, SPARC, STARD6, SULT2A1, TACC2, TAF1A, TAS2R1, TBCD, TBCE, TCF20, TEP1, TEX15, TGM4, TIGD4, TINAG, TLR1, TMPO, TNC, TNFRSF17, TNIP1, TNN, TNXB, TOP2B, TOP3A, TRAPPC10, TRIM69, TRPV5, TTN, TTYH2, UBA7, UBE2U, UNC13B, UNC5B, UQCRC2, UQCRFS1, USP19, USP44, UTP15, VARS1, WRAP53, WWTR1, XYLB, ZNF114, ZNF134, ZNF236, ZNF311, ZNF594, ZNF596, ZNF749, ZSCAN12
Column: pone.0081503.s006.xlsx-Supplemental_Table_6-Gene

Genes (528): ABCA4, ABCB8, ABCC8, ABCG5, ACAP1, ACSM3, ADAM33, ADAMTS13, ADCY6, ADGRV1, AGER, AKR1A1, AKR1B10, AKR7A2, ALAD, ALDH7A1, ALG2, ALPK2, AMPD3, AMTN, ANK1, ANO10, AOC3, AP3B1, APOA5, APOH, ARHGAP10, ARHGEF10, ARHGEF10L, ARHGEF12, ARHGEF38, ARHGEF40, ARID4A, ARSA, ASCC2, ASPM, ASTN1, ASZ1, ATG9A, ATMIN, ATP10A, ATP10D, ATP13A2, ATP2C2, ATP8B3, AVPR1B, BCL7A, BEST3, BLM, BMP2K, BPI, BRCA1, BRWD1, BYSL, C1RL, C5, C6orf15, CABLES2, CACNA1A, CAMLG, CAPN1, CAPN13, CAPRIN2, CASP10, CASR, CATSPER4, CCHCR1, CCIN, CCL22, CCP110, CD5, CDKL1, CER1, CHAT, CHD1L, CIAPIN1, CLEC1B, CLEC7A, CLTCL1, CNGB3, CNR2, CNTNAP1, COL12A1, COL18A1, COL21A1, COL22A1, COL24A1, COL28A1, COL2A1, COL4A3, COL6A3, COL6A6, COX10, COX4I2, CPNE1, CPT1A, CREB3L1, CROCC, CROT, CRTC1, CSNK1A1L, CSNK1G1, CTSD, CTSS, CWC22, CYLC2, CYP1A1, CYP4F2, DCBLD2, DDX5, DDX54, DERL1, DHDH, DHX16, DNAH1, DNAH3, DNAI1, DPYD, DR1, DRC4, DSC3, DSG2, DST, DSTYK, DUSP23, DUSP29, DYNC1LI1, ECE1, ECH1, EDRF1, EEF2K, EFCAB6, EGFLAM, EGFR, EHHADH, ELMOD3, ELN, ELOA, EML4, EMP1, ENPP2, EPHA1, EPHA10, EPHA3, EPHA5, ERCC4, ESAM, ESCO2, ETFA, ETV3, EVC, EXO1, EXOC2, F5, FANCA, FANCI, FAT1, FAT4, FAXDC2, FBN2, FBXO3, FBXO39, FBXO47, FCAR, FERMT1, FFAR2, FKBP2, FMO2, GALT, GBGT1, GCSH, GEMIN6, GGH, GHRL, GNB3, GOLGA3, GPR148, GPR151, GPR83, GPRC5D, GPRC6A, GRB10, GRM6, GSDME, GSTP1, GSTZ1, GTPBP4, H3-5, HDC, HELZ2, HGFAC, HIVEP3, HJURP, HMCN2, HOXC11, HPS1, HRH4, HSPG2, HYOU1, IDH1, IDI2, IFI44L, IFNE, IL17RB, IL23R, IMPACT, INCENP, INSR, IPO4, IQGAP2, IRS1, ITGA11, ITGA8, ITPK1, ITPKB, ITSN2, KCNG4, KCNIP1, KCNJ10, KDM1B, KIF17, KIF18B, KIF25, KLK11, KLK3, KLK8, KNDC1, KNL1, KNTC1, KRT12, KRT5, LAMA3, LAMA4, LAMA5, LAMC1, LAMC2, LBP, LCMT2, LNPEP, LONP1, LONRF1, LRP2, LRP5, LRRK2, LY6G5B, LY75, LYZ, MACC1, MAMDC4, MAML2, MAP4, MAST2, MBL2, MC1R, MCF2L, MCM3, MCM5, MCM8, MCMDC2, MDN1, MERTK, METAP2, MICAL2, MINK1, MIS18BP1, MKI67, MKNK2, MRPL12, MRS2, MSH5, MTHFS, MUC12, MUC16, MUC2, MUC5B, MUC6, MUTYH, MYBPH, MYH13, MYL2, MYO1A, MYO1C, MYO3A, MYO5B, MYOF, MYOM1, NCOA3, NCR1, NDUFA11, NEBL, NEDD4, NELL2, NEU3, NGRN, NIN, NLRP1, NMB, NMRAL1, NOD2, NOP56, NPAP1, NR0B2, NUDCD1, NUP153, NUP42, OBSCN, OCA2, OGDH, OGFOD3, OR10A4, OR10AD1, OR10H2, OR10H3, OR10V1, OR12D3, OR1A1, OR1J2, OR1Q1, OR4D6, OR4D9, OR4K13, OR4K14, OR51G1, OR52R1, OR5AS1, OR5I1, OR5M9, OR5T2, OR5W2, OR7G1, OR8H1, OR8I2, OR8J3, OR8K1, OR8U3, OR9G4, P2RX7, P2RY2, P3H1, PADI3, PADI4, PAK5, PATJ, PCDH1, PCDHB4, PCDHGB4, PDCD11, PDZD2, PDZD8, PGLYRP2, PHF1, PHF20, PIK3C2G, PINX1, PITPNM3, PIWIL1, PIWIL3, PJVK, PKD2L1, PLCG2, PLEKHG4B, PLSCR1, PLXNB2, PMPCB, PNN, PNPLA3, PNPLA7, PODXL, POLR3E, POMT1, PPARGC1B, PPL, PPP1R15B, PRDM10, PRDM7, PRKD3, PROCR, PRSS12, PRUNE2, PRX, PSMB5, PTGS1, PTPA, PTPRB, PYCR3, PYGO1, RAB21, RAB3GAP2, RAD1, RAD21L1, RARG, RASGRF1, RASSF9, RECK, REV3L, RGS12, RHOBTB3, RIOK2, ROS1, RRBP1, RTEL1, SCARA3, SCN4A, SCYL3, SDCBP2, SELE, SETX, SFTPD, SFXN1, SH2D3A, SI, SIGLEC6, SIPA1L2, SLAMF1, SLC16A4, SLC16A7, SLC22A1, SLC22A14, SLC25A32, SLC2A6, SLC35B1, SLC37A1, SLC39A12, SLC39A6, SLC39A8, SLC4A10, SLC5A1, SLC5A7, SLC6A3, SLCO1A2, SLCO2B1, SLX4, SNAPC3, SOAT1, SOAT2, SP100, SP110, SP140, SPATA13, SPEM1, SPTB, SSB, ST14, STAB1, STAB2, STARD3, STKLD1, SYNE1, SYNM, TAAR6, TAAR8, TAB2, TAP2, TBC1D1, TBL3, TBPL2, TCF19, TCF7, TCF7L1, TCIRG1, TCOF1, TEKT1, TGFB1, TGIF1, TGM6, THBS2, THTPA, TIAM1, TLE1, TLR4, TMPRSS15, TMX4, TNR, TOLLIP, TRAF3IP2, TRDN, TRIM10, TRIM33, TRIM69, TRPM1, TRPT1, TSC2, TSHR, TTF1, TULP2, TYK2, UBD, UBR1, UCP1, UNC45B, UPK1A, UQCRC2, UQCRH, USP30, VAV1, VPS13C, VWF, WDR33, WNK1, WWOX, WWTR1, XDH, XRCC1, XRCC2, YIF1A, ZBTB32, ZBTB38, ZBTB45, ZDHHC17, ZFC3H1, ZNF134, ZNF169, ZNF229, ZNF25, ZNF292, ZNF33A, ZNF398, ZNF440, ZNF490, ZNF492, ZNF526, ZNF548, ZNF573, ZNF596, ZNF597, ZNF830, ZNHIT6, ZSCAN12
Column: pone.0081503.s006.xlsx-Supplemental_Table_7-Gene

Genes (9): ADAM22, CCNH, F2RL2, F5, GPRC6A, P2RY12, PTAFR, SH2D3A, ZSCAN12
Column: pone.0081503.s006.xlsx-Supplemental_Table_11-P-value_Threshold

Genes (7): ADAM22, CCNH, F5, LEP, P2RY12, UNC13B, ZNF134
Column: pone.0081503.s006.xlsx-Supplemental_Table_12-P-value_Threshold

Genes (11): ADAM22, CCNH, F2RL2, F5, MMP21, MUC16, NMB, P2RY12, PTAFR, SH2D3A, ZSCAN12
Column: pone.0081503.s006.xlsx-Supplemental_Table_14-P-value_Threshold

Genes (50): ADAM22, ANKEF1, ANXA9, APOF, AXDND1, BBS2, BCL2A1, CBR4, CLEC4A, CYP26B1, DNAH7, F2, FLVCR2, FSD2, GALNT9, GPATCH1, HERC5, HPD, IGSF22, INPP5B, KLF17, LECT2, LRP4, MACF1, MUC16, MUSK, OR2AG2, OR5H2, OR6C70, OTOG, PATE1, PCDH12, PIGS, PKD1L2, PNLIPRP3, RBSN, SCN5A, SLC5A9, SP100, SPEN, SPTB, STKLD1, STYK1, TAS2R8, TEKT3, TIMELESS, TMEM231, TYW2, WDR90, ZNF750
Column: pone.0081503.s006.xlsx-Supplemental_Table_17-Symbol

Genes (31): ADAM22, ANXA9, BBS2, CBR4, CLEC4A, CYP26B1, DNAH7, F2, FLVCR2, HERC5, HPD, KLF17, LECT2, MACF1, MUC16, MUSK, OR2AG2, OR5H2, OR6C70, OTOG, PCDH12, PKD1L2, SCN5A, SLC5A9, SP100, SPEN, SPTB, STYK1, TAS2R8, TEKT3, TIMELESS
Column: pone.0081503.s006.xlsx-Supplemental_Table_18-P-value_threshold

Genes (665): ABCA4, ABCB8, ABCC8, ABCG5, ABHD10, ABHD12, ACAP1, ACOT6, ACSM3, ACTR1B, ADAM33, ADAMTS13, ADCY6, ADGRV1, AGER, AKR1A1, AKR1B10, AKR7A2, ALAD, ALDH7A1, ALG2, ALKBH7, ALPK2, AMPD3, AMTN, ANKDD1B, ANO10, ANXA13, AOC3, AP3B1, AP5Z1, APOA5, APOH, ARHGAP42, ARHGAP44, ARHGEF10, ARHGEF10L, ARHGEF38, ARHGEF40, ARID4A, ARMC3, ARSA, ASCC2, ASPM, ASTN1, ASZ1, ATG9A, ATMIN, ATP10A, ATP10D, ATP13A2, ATP2C2, ATP8B3, AUNIP, AVPR1B, AXDND1, BCL7A, BEST3, BFSP1, BLM, BLTP1, BLTP3B, BMP2K, BOD1L1, BORCS5, BPI, BRCA1, BRWD1, BTN2A1, BUD13, BYSL, C12orf43, C14orf93, C16orf46, C18orf54, C1RL, C1orf105, C5, C6orf15, CABLES2, CABS1, CACNA1A, CAMLG, CAPN1, CAPRIN2, CASP10, CASR, CATSPER4, CCDC141, CCDC186, CCDC33, CCDC7, CCDC81, CCDC93, CCHCR1, CCIN, CCL22, CCP110, CD207, CD5, CDKL1, CEMIP2, CENPC, CEP20, CEP350, CEP83, CER1, CFAP43, CFAP46, CHAT, CHD1L, CHSY1, CIAPIN1, CIMAP3, CIMIP1, CKAP2L, CLEC1B, CLEC7A, CLTCL1, CMYA5, CNGB3, CNR2, CNTLN, CNTNAP1, COL12A1, COL18A1, COL21A1, COL24A1, COL28A1, COL2A1, COL4A3, COL6A3, COL6A6, COX10, CPNE1, CPT1A, CREB3L1, CROCC, CROT, CRTC1, CSN3, CSNK1A1L, CSNK1G1, CSTL1, CTSD, CTSS, CWC22, CWF19L1, CYP1A1, CYP4F2, DCBLD2, DDX28, DDX5, DDX54, DDX60L, DENND2A, DENND4C, DERL1, DGLUCY, DHDH, DHX16, DHX33, DHX34, DIS3L, DNAAF4, DNAH1, DNAH3, DNAJC11, DOCK6, DPYD, DR1, DRC1, DRC4, DSC3, DSG2, DST, DSTYK, DTHD1, DUSP23, DUSP29, DYNC1LI1, ECE1, ECH1, EDRF1, EFCAB13, EFCAB6, EFHC1, EGFLAM, EGFR, EHHADH, ELMOD3, ELN, ELOA, EML4, EMP1, ENPP2, EPHA1, EPHA10, EPHA3, EPHA5, ERC2, ERCC4, ERICH3, ESAM, ESCO2, ETFA, ETV3, EVC, EXO1, EXOC2, FAM114A2, FAM194C, FANCA, FANCI, FAT1, FAT4, FAXDC2, FBN2, FBN3, FBXO3, FBXO47, FERMT1, FFAR2, FGL2, FIRRM, FKBP2, FLNC, FMO2, FNDC7, FNIP1, FRMD1, FSAF1, FSIP2, GALNT12, GALNT16, GALT, GBGT1, GCSH, GEMIN6, GGH, GHRL, GIMAP2, GLT6D1, GNB3, GOLGA3, GPR151, GPR83, GPRC5D, GRB10, GRM6, GSDME, GSTP1, GSTZ1, GTPBP4, H3-5, HDC, HDHD5, HELZ, HGFAC, HIVEP3, HJURP, HMGN1, HMMR, HOXC11, HPS1, HRH4, HSPG2, HYKK, HYOU1, IDH1, IDI2, IFI44L, IFNE, IFT54, IL17RB, IL23R, IMPACT, INCENP, INPP4B, INSC, INSR, IPO4, IQCC, IQGAP2, IRS1, ISM2, ITGA11, ITGA8, ITPK1, ITPKB, ITSN2, JSRP1, KANK2, KATNIP, KCNG4, KCNIP1, KCNJ10, KDF1, KDM1B, KIF17, KIF18B, KIF25, KLK11, KLK8, KNDC1, KNL1, KNTC1, KRABD3, KRT12, KRT37, KRT38, KRT5, KRT74, KRTAP11-1, KRTAP4-1, KRTAP9-1, LAMA3, LAMA4, LAMA5, LAMC1, LAMC2, LBP, LCMT2, LEMD1, LENG1, LGI2, LNPEP, LONP1, LONRF1, LOXHD1, LRGUK, LRIT1, LRP5, LRRIQ1, LRRK2, LRWD1, LY6G5B, LY75, LYAR, LYZ, LZTFL1, MACC1, MAMDC4, MAML2, MANSC1, MAP4, MAST2, MATN2, MBL2, MC1R, MCF2L, MCM3, MCM5, MCM8, MCMDC2, METAP2, METTL24, MGARP, MIA2, MICAL2, MIS18BP1, MKI67, MKNK2, MOG, MROH9, MRPL12, MRS2, MSH5, MTCL3, MTERF4, MTHFS, MUC12, MUC16, MUC19, MUC2, MUC5B, MUC6, MUTYH, MYBPH, MYH13, MYL2, MYO18B, MYO1C, MYO1H, MYO3A, MYOM1, NAV1, NCOA3, NCR1, NDUFA11, NEBL, NEDD4, NELL2, NEU3, NGRN, NIN, NINL, NLRP1, NLRP4, NMB, NMRAL1, NOC2L, NOD2, NOP56, NPAP1, NR0B2, NSRP1, NUDCD1, NUP153, NUP42, NUTM1, OCA2, OGFOD3, OR10A4, OR10AD1, OR10H2, OR10H3, OR10V1, OR12D3, OR1A1, OR1J2, OR4D6, OR4D9, OR4K13, OR4K14, OR51G1, OR52R1, OR7G1, OR9G4, OSCP1, OTOGL, OTULINL, P2RX7, P2RY2, P3H1, PADI3, PADI4, PAK5, PALM3, PATJ, PCCA, PCDH1, PCDHGB4, PDCD11, PDZD2, PDZD8, PGLYRP2, PHF1, PHF20, PIK3C2G, PINX1, PITPNM3, PIWIL1, PIWIL3, PJVK, PKD2L1, PLEKHG4B, PLSCR1, PLXDC2, PMFBP1, PMPCB, PNPLA3, PNPLA7, PODN, PODXL, POLR3E, POM121L2, POMT1, PPARGC1B, PPL, PPP1R15B, PPP4R1, PRDM10, PRDM11, PRDM7, PRKD3, PROCR, PRRC2A, PRUNE2, PRX, PSMB5, PSORS1C1, PTGS1, PTPA, PTPRB, PYCR3, PYGO1, RAB21, RAB3GAP2, RAD1, RAD21L1, RASGRF1, RASSF9, RECK, RESF1, REV3L, RHOBTB3, RIOK2, RITA1, ROS1, RSPH3, RTEL1, S100A5, SCARA3, SCN4A, SCYL3, SDCBP2, SELE, SERPINA9, SERPINB3, SETX, SFI1, SFTPD, SFXN1, SGIP1, SH2D3A, SI, SIDT1, SIPA1L2, SIRPB2, SLAMF1, SLC16A4, SLC16A7, SLC22A1, SLC22A14, SLC25A32, SLC2A6, SLC35B1, SLC37A1, SLC39A12, SLC39A6, SLC39A8, SLC44A4, SLC4A10, SLC5A1, SLC5A7, SLC6A3, SLC7A6OS, SLCO2B1, SLFN13, SLX4, SMYD2, SOAT1, SOAT2, SP100, SP110, SP140, SPATA13, SPTB, SSB, ST14, STAB1, STAB2, STEAP1B, STKLD1, STRA6, SYCP2L, SYNE1, SYNE2, SYNM, TAAR6, TAAR8, TAB2, TAP2, TBC1D1, TBL3, TBPL2, TCF19, TCF7, TCF7L1, TCIRG1, TCOF1, TDRD5, TEKT1, TESPA1, TGFB1, TGIF1, TGM6, THBS2, THTPA, TIAM1, TICRR, TIMD4, TLE1, TLR4, TM6SF1, TMC6, TMEM221, TMEM86B, TMEM98, TMPRSS15, TMX4, TNR, TOGARAM2, TOLLIP, TOR1AIP1, TRAF3IP2, TRDN, TRIM10, TRIM31, TRIM33, TRIM69, TRMT9B, TRPM1, TRPT1, TSC2, TSHR, TTC27, TTC6, TTR, TULP2, TWF2, UBD, UBR1, UNC45B, UNC93A, UPK1A, UQCRH, USB1, USP30, VAV1, VEZT, VPS13C, VWF, WASHC4, WDPCP, WDR18, WDR27, WDR33, WDR35, WNK1, WWC2, WWOX, WWTR1, XDH, XRCC1, XRCC2, YIF1A, YIPF7, ZBTB32, ZBTB38, ZBTB45, ZC3H11D, ZCCHC9, ZCWPW1, ZDHHC12, ZDHHC17, ZFC3H1, ZGRF1, ZNF134, ZNF169, ZNF229, ZNF25, ZNF292, ZNF33A, ZNF398, ZNF490, ZNF526, ZNF548, ZNF587B, ZNF596, ZNF597, ZNF830, ZNHIT6, ZSCAN12
Column: pone.0081503.s006.xlsx-Supplemental_Table_19-Gene; pone.0081503.s006.xlsx-Supplemental_Table_20-Gene

Genes (71): ABCA4, ABCB8, ATP2C2, ATP8B3, BRCA1, C1RL, CAMLG, CASR, CHD1L, CNGB3, COL6A3, CPT1A, DHX16, DNAH3, DPYD, DRC4, DST, EHHADH, ELN, ENPP2, ETV3, EXO1, FANCA, FANCI, GBGT1, GPR83, GRM6, HRH4, HYOU1, ITGA11, KIF25, KNL1, LBP, LONP1, LYZ, MACC1, MC1R, MCM3, MKI67, NEDD4, NIN, NUP153, OR1A1, OR4D6, P2RX7, PADI3, PPP1R15B, PRDM10, PRDM7, PTGS1, SCN4A, SLC22A1, SLC25A32, SLC2A6, SLC4A10, SLX4, SP140, SSB, SYNM, TAB2, TAP2, TGFB1, TSC2, TULP2, USP30, VAV1, WDR33, XRCC1, ZBTB45, ZNF490, ZSCAN12
Column: pone.0081503.s006.xlsx-Supplemental_Table_27-P-value_Threshold

Genes (67): ABCA4, ATP2C2, ATP8B3, BRCA1, C1RL, CAMLG, CASR, CHD1L, CNGB3, COL6A3, CPT1A, CYP1A1, DNAH3, DPYD, DRC4, DST, EFCAB6, EHHADH, ELN, ENPP2, ETV3, EVC, EXO1, FANCA, FANCI, GPR83, GRM6, HRH4, HYOU1, ITGA11, KIF17, KIF25, KNL1, LAMC2, LBP, LYZ, MACC1, MC1R, MCM3, NEDD4, NIN, OR1A1, OR4D6, PADI3, PITPNM3, PIWIL3, PLEKHG4B, PPARGC1B, PPL, PPP1R15B, PRDM10, PRDM7, RAB3GAP2, SLX4, SP140, SYNE1, SYNM, TAP2, TGFB1, TLR4, TULP2, VAV1, WDR33, XRCC1, ZBTB45, ZNF490, ZSCAN12
Column: pone.0081503.s006.xlsx-Supplemental_Table_28-P-value_Threshold

Genes (58): ABCA4, ATP2C2, ATP8B3, BRCA1, CAMLG, CASR, CHD1L, CPT1A, CYP1A1, DNAH3, DPYD, DRC4, DST, EHHADH, ELN, ENPP2, ETV3, EXO1, FANCA, FANCI, GRM6, HDC, HPS1, HYOU1, ITGA11, KIF25, KNL1, LAMC1, LONP1, LYZ, MACC1, MC1R, NEU3, NMRAL1, NR0B2, NUP153, OR1A1, PADI3, PPP1R15B, PRDM10, PRDM7, PROCR, PTGS1, SFTPD, SLAMF1, SLC25A32, SLC4A10, SLX4, SP140, TAP2, TGFB1, TRAF3IP2, TULP2, VAV1, XDH, XRCC1, ZNF490, ZNF596
Column: pone.0081503.s006.xlsx-Supplemental_Table_29-P-value_Threshold

Genes (49): ACAP1, ADAMTS13, AMPD3, ARID4A, ARSA, ATP10A, ATP2C2, BPI, CASP10, CASR, COL18A1, COL6A3, DERL1, DRC4, ELN, ETV3, EXOC2, FANCA, FMO2, GPRC6A, GRM6, GSDME, ITGA11, ITSN2, KIF25, MACC1, MC1R, MKI67, NLRP1, OR10H2, OR10H3, OR7G1, PINX1, PLXNB2, PPL, PPP1R15B, PROCR, PTPRB, SFTPD, SLAMF1, SPTB, STAB1, TAP2, TGFB1, TGIF1, TLR4, UNC45B, XDH, ZNF490
Column: pone.0081503.s006.xlsx-Supplemental_Table_30-P-value_Threshold

Genes (50): AGMAT, AKAP9, ANKRD30A, ATM, ATP2C2, BIRC7, BRCA2, CARMIL1, CATSPER4, COL20A1, CRACR2A, DCLRE1B, DIRAS3, DNAI1, DSTYK, EDEM3, ETV7, GBE1, GCAT, GM2A, GPR33, IZUMO1, KIF24, KPLCE, LAMB4, LRP8, LYAR, MACC1, MRNIP, OR52N2, OR8D2, PCNX2, PKN1, PNPLA3, POM121L2, PTPN12, RIN3, SCIN, SERPINA1, SETX, STK33, TAP2, TEX47, TRIM66, TRIOBP, TSEN54, TUBAL3, WIPF3, ZFHX2, ZNF441
Column: pone.0081503.s006.xlsx-Supplemental_Table_31-Symbol

Genes (36): AGMAT, AKAP9, ATM, ATP2C2, BIRC7, BRCA2, CATSPER4, COL20A1, CRACR2A, DCLRE1B, DIRAS3, DSTYK, EDEM3, ETV7, GM2A, GPR33, IZUMO1, KIF24, LRP8, MACC1, OR52N2, OR8D2, PKN1, PNPLA3, PTPN12, RIN3, SCIN, SERPINA1, SETX, STK33, TAP2, TRIM66, TRIOBP, TUBAL3, WIPF3, ZFHX2
Column: pone.0081503.s006.xlsx-Supplemental_Table_32-P-value_threshold

Paper: PMC3861317
